Source: Rummagene, which extracts columns of genes from supplementary tables. Genes are given as human symbols even where the study used another organism, and not in the table's order.

Genes (15): CCL5, IL13, CXCL10, IL17A, IL15, IL10, IL7, IL5, IL6, VEGFA, IL1RN, IL2, IL9, CCL2, IL4
Column: jir-15-6245.nxml--Variable
Caption: of the 27 proteins evaluated significantly differ between UIA patients and the control group (**Table 4**)  Serum Concentrations of Interleukins, Cytokines, Chemokines, and Growth Factors in UIA Patients and the Control GroupSerum [pg/mL]IL-1βIL-1raIL-2IL-4IL-5IL-6IL-7IL-8IL-9IL-10IL-12IL-13IL-15IL-17TNF-αIFN-γEotaxinIP-10MCP-1MIP-1αMIP-1βRANTESGM-CSFG-CSFVEGFPDGF-BBbFGF

Paper: PMC9664915
